Paper: PMC12860261
Gene lists read by software from the paper's tables and supplementary files (Rummagene). Names were converted to human gene symbols, whatever the organism studied; row order is not kept.

Column: main.nxml-Table_1-Gene; mmc2.xlsx-Gene_Roles_in_Cancer-Gene
Genes (11): ABCC1, ABCG5, ARPC1A, CHLSN, CIDEB, DNAJB14, ERICH6, NUP88, PHKA2, PSG9, PSMC2
